Paper: PMC7562702
Source: Rummagene, which extracts columns of genes from supplementary tables. Genes are given as human symbols even where the study used another organism, and not in the table's order.

Column: 41598_2020_Article_72551.nxml--Gene
Caption: predicted and 4 genes for which expression was decreased (n = 76, FDR < 0.**2**)  List of top 50 genes associated with RV/TLC% predicted (FDR < 0.25)RLN1ABHD16ATMEM104SLC22A18SLC6A6SIK3USP5TAB1LDOC1LZNF142ABCB6PAK6SRRM2KHSRPHCFC1SMARCA4VAC14CTSDATP13A1CBX6BAG6RPTORPPRC1CARM1ALDOASEPT9ARF3ATF6BWDR18ATN1DAG1UBE2OVARSTNPO2MECP2PRRC2ADNMBPPCNXL3MYH14EXOC7MINK1MEPCEMAVSSAMD4BUBA1RNF123GEMIN4ANKRD52G6PDSRCAP
Genes (50): ABCB6, ABHD16A, ALDOA, ANKRD52, ARF3, ATF6B, ATN1, ATP13A1, BAG6, CARM1, CBX6, CTSD, DAG1, DNMBP, EXOC7, G6PD, GEMIN4, HCFC1, KHSRP, MAVS, MECP2, MEPCE, MINK1, MYH14, PAK6, PCNX3, PPRC1, PRRC2A, RLN1, RNF123, RPTOR, RTL6, SAMD4B, SEPTIN9, SIK3, SLC38A12, SLC67A1, SLC6A6, SMARCA4, SRCAP, SRRM2, TAB1, TNPO2, UBA1, UBE2O, USP5, VAC14, VARS1, WDR18, ZNF142
